Paper: PMC9351455
Source: Rummagene, which extracts columns of genes from supplementary tables. Genes are given as human symbols even where the study used another organism, and not in the table's order.

Column: pnas.2202080119.sd02.xlsx-HuH7-Gene_names
Genes (163): UCHL1, CLSTN1, LAMB1, VEGFA, CLSTN3, TPM4, ACAN, CPVL, SERPIND1, FUCA2, COL12A1, COL18A1, AGT, APOA2, CPE, PAM, HYOU1, LMAN2, KPRP, TLN1, DCD, PLTP, MFAP2, CLEC11A, MEGF10, NID1, AMBP, FSTL3, HGFAC, HABP2, GAPDH, NTS, DSP, SERPINE1, FN1, RNASE4, APOA4, CSF1, DKK1, APOE, CTSC, P4HB, APP, HSP90AA1, GPC3, F2, DSG1, SPP1, PCSK9, APOB, PLOD3, GLA, CSPG4, APOC3, RELN, AGRN, TFPI, ACTN1, TTR, C5, HSPA13, ADAMTS13, IGFBP4, TF, VCL, AHSG, NUCB2, GOLM1, PSAP, PEPD, LRP1, HSP90AB1, RCN3, PPIA, IFI30, DNAJB9, YWHAE, C3, MASP1, VNN1, BGN, EFEMP2, NRP1, CST3, CTSL, MST1, MEP1A, OS9, TXN, DAG1, CXCL5, TUBA4A, ASGR2, SPARCL1, THBS4, THBS1, ANGPTL3, IGF2, ITIH2, VTN, AFP, COL6A1, VCAN, TAGLN2, APOC1, LAMA5, FGG, PRAP1, COCH, FBLN1, SDC4, GSN, CTSA, TGFBI, F10, NUCB1, HAPLN1, GLB1, SERPINA6, NEU1, CALU, MRC2, COL1A1, QSOX1, LTBP4, HEXA, NRXN1, IGFBP2, HSPG2, SERPINA1, LCP1, APLP2, IL1RAP, APOA1, STC2, JUP, PFN1, FST, SPARC, FMOD, FLNA, GSTP1, ADAM10, RBP4, GPC6, CCN2, SPOCK2, MYO7A, EFEMP1, ENO1, CLU, ECM1, IGFBP1, SELENOP, GRN, DKK3, CFH, SERPINA5, SERPINF2, A2M, TTN, F13A1, PRDX1

Column: pnas.2202080119.sd03.xlsx-HEK_4PBA-Gene_names
Genes (82): SRPX, LAMA4, FABP5, COCH, JUP, AGRN, TXN, GAPDH, VCL, CCN2, KPRP, LCP1, NUCB1, COL18A1, PRDX1, TIMP1, APLP2, CLSTN1, SPOCK2, BGN, SERPINB12, TLN1, CTSA, KPLCE, MFAP2, DSP, HSPG2, TIMP3, NRP1, PAM, RCN3, LMAN2, ADAM10, AZGP1, FMOD, HGFAC, RBP4, URI1, SLIT2, TIMP2, H4C1, DAG1, FSTL1, FN1, CST3, ECM1, PCOLCE2, THBS4, PIP, SPOCK1, PKM, DPT, GLA, DCD, GRN, ADAMTS1, IGFBP2, NUCB2, ANGPTL3, DSG1, VCAN, CPE, AMBN, COL6A1, HABP2, HSP90AA1, APOB, PSAP, DSC1, TPI1, ALDOA, APP, NID1, EFEMP1, TGM3, QSOX1, SPARCL1, YWHAE, IGFBP4, SPARC, APOE, ACAN

Column: pnas.2202080119.sd01.xlsx-Sheet1-Gene_names
Genes (309): FAM3C, DDX5, IGF2R, PFN1, ADAMTS13, EEF1B2, VCL, RPL7A, TIMP2, RPL10, APOB, ILK, TIMP1, KPRP, STK39, HABP2, FBLN1, ALDOA, USO1, TUBB, HEXIM1, CHST3, DAG1, H4C1, FSTL1, MATR3, LOXL2, NELL2, THRAP3, EPS15, PPIA, DSC1, NUCB2, ANP32A, RPL4, ADAM10, SERPINI1, LDHB, YWHAG, NDNF, RPL8, LAMA1, RBBP4, FLNA, CHGB, CSF1, PAM, LAMB1, FBN2, GPC4, CADM1, RNASE4, RANGAP1, GOLM1, TTC3, GPC6, BRD2, IGFBP2, SRSF1, NRP1, SFN, AMBN, NUDC, LASP1, TPI1, SPARC, CPE, NBL1, PRKCSH, CWC22, EFEMP1, PTPRZ1, ACIN1, PKM, SFPQ, MRC2, SUB1, LAMC1, CLNS1A, SPOCK1, VCAN, GAS6, CHGA, NUCB1, COMP, MASP1, RPL3, RPL19, MAPRE2, STC2, DKK3, MAPRE1, TPM4, AZGP1, HSP90AA1, CANX, SPON1, YBX1, RCN1, SPTAN1, COL14A1, ACAN, HS6ST1, THBS4, ANOS1, RPL6, JUP, IQGAP1, TLN1, COL6A1, SPARCL1, MYLK, RPS27, HYOU1, CFAP20, EGFLAM, FBN1, PCOLCE2, SERBP1, HSPD1, ST8SIA4, CALR, PRDX1, NID2, AEBP1, SRSF3, LAMA4, RPS14, DSG1, IPO5, COCH, TGM3, PCMT1, HNRNPA2B1, TXN, PCNA, GOLIM4, SULF2, TTN, SPEN, LGALS3BP, APMAP, HNRNPF, SEC22B, APLP2, FUCA2, CALU, UBAP2L, YWHAZ, FNDC1, CASP14, LAMA5, LTBP4, ZNF660, ENO1, CCT3, PDCD5, TXNDC5, TUBA4A, GPC1, APLP1, PNN, FMOD, IGFBP5, CST3, PTGES3, SRRM2, RPL31, LGMN, EPHA7, EFTUD2, RBP4, PEBP1, HNRNPU, RPS6, ILF3, APP, SKP1, USP24, SGCE, GPC3, HSP90B1, LCP1, MYH9, VCP, SPOCK2, CTSL, RPS11, PGD, RRP12, KIAA0825, VGF, TG, TIMP3, MAP1B, ZRANB2, ACTN4, YWHAE, SLIT2, COL18A1, CHST11, LMAN2, VWDE, ADAMTS3, CCN2, COL1A1, RPL13, SPART, GM2A, CSPG4, ALDOB, NAP1L1, TPM3, XYLT2, QSOX1, CLEC11A, TNXB, CNTN1, DSP, NCAM1, LTBP1, RPLP2, RPL23A, GLG1, FYTTD1, TNC, RPL17, PRNP, ADAMTS1, SDC4, MFAP2, CACHD1, AGRN, NACA, RCN3, EMILIN2, RPS3, CCDC80, CD109, FANCI, XRCC1, CKB, TFPI, PTPRS, GAPDH, FREM2, FKBP4, SLIT1, CLSTN1, PARP1, SERPINE2, PTX3, HSP90AB1, BCLAF1, PSAP, OS9, HNRNPK, ANGPTL3, P4HB, ZC3H18, KPNB1, DEK, BGN, U2AF2, RPS8, ELOC, NRXN1, ERH, APOE, COL11A1, SMOC1, LUC7L2, HSPA8, RPL24, SRPX, COL12A1, NHERF1, AHCY, GLA, UCHL1, TNPO1, VIM, ACTN1, NID1, OMD, PODXL2, HNRNPM, RNPS1, NPM1, DCD, RPL28, NUCLEOLIN, FXR2, CLSTN3, COL5A1, DPT, MIA3, MAGED2, FN1, EEF2, NASP, HSPG2, CD248, F10, SRSF7, RPS13, SFRP1, SF3B3, NEO1
